Paper: PMC2922841
Source: Rummagene, which extracts columns of genes from supplementary tables. Genes are given as human symbols even where the study used another organism, and not in the table's order.

Column: v1.xml-Table_I-Target_or_reference
Genes (5): GAPDH GFAP MOG TH UBC
